Paper: PMC7456421
Source: Rummagene, which extracts columns of genes from supplementary tables. Genes are given as human symbols even where the study used another organism, and not in the table's order.

Column: 41392_2020_284_MOESM1_ESM.docx-0-Unnamed_1
Caption: on Nur77 with the STRING platform, and RXRα was selected (Fig. 1a, Supplementary Fig. **S1a**)  Supplemental materials
Genes (10): AKT1, AKT2, AKT3, BCL2, EP300, MED1, MEF2D, RXRA, RXRB, RXRG

Column: 41392_2020_284_MOESM1_ESM.docx-3-Gene_symbol
Caption: on Nur77 with the STRING platform, and RXRα was selected (Fig. 1a, Supplementary Fig. **S1a**)  Supplemental materials
Genes (20): AVPR1B, CRH, CRHR1, DRD2, EGF, EGFR, FGFR4, GHSR, HDAC2, HSP90AA1, KLK3, MEN1, NR2C2, NR3C1, PPARG, PRKCD, PRL, SMARCA4, SSTR2, SSTR5
